Source: Rummagene, which extracts columns of genes from supplementary tables. Genes are given as human symbols even where the study used another organism, and not in the table's order.

Genes (36): TMBIM4 RIPK3 FADD KIT CASP6 RIPK1 FAS PPP1R13B KDSR STAR CASP4 TNFRSF1A FOXL2 BOK GATA4 AHR MAP3K5 CASP8 HSD3B1 CYLD CASP3 NOL3 RNF7 TP53 CCAR1 CFLAR TRADD MCM8 BIRC3 AIFM1 STK17B PYCARD CASP7 ESR2 AIFM2 CASP2
Column: ijms-22-04888.nxml--Gene_Name
Caption: cells (granulosa and theca) of bovine ovarian follicles. In addition, the gene expressions (from **Table A8**)  The list of genes used in PCA and Up- and Down-regulation analysesTP53AIFM2RNF7KITNOL3PPP1R13BTNFRSF1AESR2GATA4CGI-119CYLDRIPK1CASP7AIFM1KDSRAHRHSD3B1BOKMAP3K5FASCFLARCASP6TRADDSTK17BMCM8CASP3CASP2FADDPYCARDCASP4BIRC3CASP8FOXL2STARCCAR1RIPK3

Genes (25): PRDM5 ATG5 CASP9 TNFRSF1A CTNNB1 SOX9 SIVA1 RNF7 KIT TNFRSF21 RIPK1 PDCD5 FAS LMTK1 NOL3 TP53BP2 MAP3K5 CLDN3 PYCARD DICER1 TNFSF10 AVEN BOK BAX NFKB1
Column: ijms-22-04888.nxml--Gene_Name_1

Genes (25): TNFSF13B CASP1 TIPE3 TIPE2 SFRP2 FADD TBX3 HSD3B1 CASP7 STK17B CCAR1 SFRP1 STAR CASP6 TNFAIP2 PAWR CASP2 PDCD6IP PPP1R13B CDH1 TP53 FASLG MCM8 CDKN1B OPTN
Column: ijms-22-04888.nxml--Gene_Name_2

Genes (14): ESR2 KDSR RNF7 TMBIM4 CYLD FOXL2 AIFM1 MAP3K5 NOL3 CASP3 CCAR1 FAS BIRC3 MCM8
Column: ijms-22-04888.nxml--A1_vs_A2

Genes (15): KDSR MAP3K5 TMBIM4 CFLAR CASP3 NOL3 FOXL2 FAS RNF7 BIRC3 MCM8 ESR2 PPP1R13B AIFM1 CCAR1
Column: ijms-22-04888.nxml--A1_vs_C1

Genes (5): TMBIM4 AIFM2 AIFM1 STAR MAP3K5
Column: ijms-22-04888.nxml--A2_vs_B2

Genes (14): CASP4 PPP1R13B AHR CASP8 CFLAR PYCARD RIPK3 CASP7 BIRC3 ESR2 TNFRSF1A STAR FOXL2 TRADD
Column: ijms-22-04888.nxml--A2_vs_C1

Genes (7): TP53 AIFM1 TRADD BIRC3 PPP1R13B FOXL2 RNF7
Column: ijms-22-04888.nxml--A2_vs_C2

Genes (13): AIFM1 MCM8 KDSR TMBIM4 ESR2 BIRC3 PPP1R13B FOXL2 CCAR1 RNF7 MAP3K5 NOL3 FAS
Column: ijms-22-04888.nxml--B1_vs_C1

Genes (14): STK17B CASP6 AIFM1 RNF7 AIFM2 KIT CCAR1 FADD TP53 CYLD KDSR GATA4 MAP3K5 HSD3B1
Column: ijms-22-04888.nxml--C1_vs_C2

Genes (7): TP53 FADD TMBIM4 FOXL2 AIFM1 PPP1R13B STAR
Column: ijms-22-04888.nxml--B2_vs_C2

Genes (5): PYCARD CASP8 CFLAR RNF7 BOK
Column: ijms-22-04888.nxml--A1_vs_B1

Paper: PMC8125194
